Paper: PMC11012955
Source: Rummagene, which extracts columns of genes from supplementary tables. Genes are given as human symbols even where the study used another organism, and not in the table's order.

Column: jcm-13-01994.nxml-Table_1-Genes
Genes (12): NANOG, IL18, IL4, CCR2, IL2, NFKB1, IL10, KLF4, HOXA5, CCL20, MYD88, CCL4
